Source: Rummagene, which extracts columns of genes from supplementary tables. Genes are given as human symbols even where the study used another organism, and not in the table's order.

Genes (28): ACHE, BPIFB2, C1orf56, CALB1, CCL19, CD33, CD55, FUT3, HDGF, HLA-DRA, IL34, JCHAIN, KIAA0319, LILRB5, LPA, LPL, LRP11, LY96, MSMB, NRCAM, PRSS53, RECK, RGS8, SERPIND1, SERPINI2, SIRPA, TNFRSF13B, TREM2
Column: sj-xlsx-1-alr-10.1177_25424823251384245.xlsx-Supplemental_Table_1_UKB-Supplemental_Table_1

Genes (30): APBB2, ARL2, AXIN2, BIRC2, C1orf56, CBX1, CHFR, COPS7B, CR2, CSF3, DHRS9, EEF2K, FCRL1, FCRL4, GRIA4, HDGFL3, IL26, LCT, LILRA5, NOTUM, NRXN1, PMM2, PPBP, SCG3, SIRPB1, SLC5A5, TNFSF13B, TRH, VAMP1, VARS1
Column: sj-xlsx-1-alr-10.1177_25424823251384245.xlsx-Supplemental_Table_2_deCODE-Supplemental_Table_2

Genes (12): C1orf56, CCL19, CD55, HDGF, HLA-DRA, KIAA0319, LILRB5, LY96, PRSS53, RGS8, SERPINI2, TNFRSF13B
Column: sj-xlsx-1-alr-10.1177_25424823251384245.xlsx-Supplemental_Table_3UKB_deCODE-Supplemental_Table_3

Genes (20): APBB2, ARL2, AXIN2, C1orf56, CHFR, COPS7B, CR2, FCRL1, FCRL4, HDGFL3, IL26, NOTUM, PMM2, PPBP, SCG3, SLC5A5, TNFSF13B, TRH, VAMP1, VARS1
Column: sj-xlsx-1-alr-10.1177_25424823251384245.xlsx-Supplemental_Table_3UKB_deCODE-Unnamed_1

Genes (8): C1orf56, CCL19, CD55, HLA-DRA, KIAA0319, LILRB5, RGS8, SERPINI2
Column: sj-xlsx-1-alr-10.1177_25424823251384245.xlsx-Supplemental_Table_4-Supplemental_Table_4_Mediation_Effect

Genes (9): ARL2, COPS7B, CR2, FCRL1, IL26, PMM2, SCG3, SLC5A5, VARS1
Column: sj-xlsx-1-alr-10.1177_25424823251384245.xlsx-Supplemental_Table_4-Unnamed_1

Genes (7): C1orf56, CCL19, CD55, KIAA0319, LILRB5, RGS8, SERPINI2
Column: sj-xlsx-1-alr-10.1177_25424823251384245.xlsx-Supplemental_Table_8-Supplemental_Table_8_Validation_of_Mendelian_randomization_findings_using_transcriptomic_data_from_GSE33000

Paper: PMC12480830
